Paper: PMC11541859
Gene lists read by software from the paper's tables and supplementary files (Rummagene). Names were converted to human gene symbols, whatever the organism studied; row order is not kept.

Column: JEV2-13-e70012-s002.xlsx-A_Top_1000_proteins-Gene
Genes (886): ITGA1, DHFR, NAPG, SCAMP3, CHORDC1, PRDX5, RAC3, DCXR, RRM1, MYO1D, GMFB, ARF4, CAPN1, TUBB4B, STAM, ANXA1, PTP4A1, ARHGEF2, PSMD4, RPS8, LCP1, ITGB1, PFKP, DDI2, CPNE3, MTHFD1, GPX1, FAM171A2, NAXE, STK10, SNTB2, WDR77, OSBPL11, VPS4A, MAP2K2, UCHL1, SLK, FAM234A, ADAM9, PSMD2, NARS1, RAP1A, ANXA2, TSPAN9, PPP1CA, TRIP12, GSS, PTGES3, IGSF3, FMNL2, LRRC47, SLC30A1, ATG3, PLSCR1, PSMD12, CUL5, TSPAN33, CYFIP1, CHMP6, AHSA1, RASA2, EFR3A, TSN, PFKL, RPL35A, YES1, BSG, EXOC5, SNAP29, CAPZA1, LAMB1, BASP1, SLC23A2, PSMC4, GOT1, TNFRSF10B, PLS3, CZIB, RNPEP, DENR, RAB5C, ARF1, TARS1, ST13, PIP4K2B, CMIP, ETF1, EIF2S3, ZDHHC18, HINT1, PSMB5, ARRDC1, STXBP1, RUVBL2, ALDH7A1, ATP6V1A, OCRL, HUWE1, SLC7A6, GPM6B, DARS1, FDPS, ABI1, CCT6A, VANGL1, RAD23B, EEF1B2, PFDN4, IGF1R, ELOC, MYO6, RTN4, KPNA3, FYN, MFGE8, SRM, ARPC2, TCP1, PGLS, EIF3I, DNAJC7, DAG1, WASF2, ITGA6, ADGRL2, MYL6, ITCH, PTPRG, CPNE1, SARS1, CDC42BPA, YARS1, RBP1, CHMP1A, TPI1, NAMPT, PABPC4, ISOC1, PRKCD, PTGR1, RAB21, NCS1, STXBP2, NCSTN, RPS2, ABCE1, GLRX3, RPLP2, FBXL20, COPS3, NIT2, EPHB2, PTPRF, TTYH3, PPAT, NAA15, PDCD10, EPB41L5, CD44, NUDC, MARCKS, TOMM34, TBCB, TWF1, UBA6, ANO6, CMPK1, LANCL2, PPP5C, LAMA1, RBBP4, ANXA11, AHCY, ARHGDIA, STX2, DTNA, RAB9A, CTPS2, WDR41, SLC6A15, ADD2, HSPG2, SOD1, EIF2S2, CARM1, ACOT7, SLC6A11, CTNNA1, EXOC3, HMGCS1, UBE2L3, YWHAZ, NRP2, PARK7, CHMP2B, UBA1, RAP2B, COPB2, EPN1, FKBP4, PRKAG1, AP2S1, COPA, GSTP1, PKN2, NEDD4, MTOR, CNTFR, ASNS, PCNA, H2BC11, RPL12, DCPH1, DSG2, CLIC4, RAC1, EIF3C, LOXL2, SLC7A5, ATP1A1, RTN3, CPNE8, CCT5, EPS15L1, CDC37, LASP1, RACGAP1, GPS1, PPP1CB, PALM3, CNDP2, ACTR2, MARK2, ATP6V1C1, KRT5, PSMD13, GNA11, CLIC1, PDCD6, AFDN, PAK4, RNH1, PLXNA1, RAB8A, CEMIP2, ATP1A3, RPS16, RHOB, USO1, SNX27, GPRC5C, CD109, SYNGR2, TUBA4A, SPAG9, CBR1, SHMT1, RAB2A, CD81, VPS29, FIBP, CXADR, FLNA, EIF3D, EIF2S1, ADSS2, PPA1, GNG2, LIN7A, KRT10, CD55, CDH2, PSMD10, LLGL2, ADK, BLMH, STOM, NIBAN1, UBE2O, KPNA4, MID1, SDK2, FSCN1, PTGFRN, CSDE1, PCBP1, ENPP1, PLD3, INPP5A, RUVBL1, PGD, ERBIN, PYGB, DNM2, ERICH5, SKP1, NID1, SLC4A7, SRGAP2, ITGA5, ACYP1, PPP2R1A, RDX, AHNAK, EIF3L, SNX5, PBDC1, HSPA1B, EEF2, SUPT5H, ENSA, ALDH1A2, VAT1, DDX3X, ACTN4, PI4KA, RAB35, RRAS2, GRHPR, ITGAV, YWHAG, CD2AP, PEDS1-UBE2V1, PTPA, CACYBP, GAPDH, HSPBP1, RAP2A, BLVRB, EPPK1, KIF5B, SEPTIN7, CD63, ANKFY1, PSMC6, EFNB1, C2CD5, NUMB, MPP2, TLN1, RACK1, HINT3, STX4, JAK1, S1PR2, TPT1, PSMD1, CSTB, PPP1R7, ATP11A, SLC16A1, CHMP2A, EXOC8, PSMA1, NAPA, PAFAH1B1, TSPAN14, CD47, RPSA, MPZL1, ITPA, RPS11, PRDX2, CNP, PGM3, HARS1, TRIP10, RABIF, TBC1D10B, ATP1B3, SLC39A6, PGK1, REPS1, VAMP3, CAB39, PCMT1, VPS28, EXOC1, YKT6, OSBP, PGM2, PSMB2, STRAP, CNNM4, RPL18, ACTR3, PAFAH1B3, PTPN11, BROX, PUDP, WBP2, PSMA6, LDHB, HSP90AB1, SLC12A2, PA2G4, JUP, PEF1, BPNT1, GNB4, SRI, PRDX6, PTPRK, FERMT2, GCN1, PDCD6IP, AKR1A1, EIF5B, AKT1, KRT9, PRKAR1A, VPS37C, PSEN1, FTH1, DIP2B, EIF4EBP1, HSP90AA1, C2orf72, PGP, CSPG4, ATP1B1, PSMA7, UTRN, INSR, NUDT5, EIF3E, CCDC50, CDK4, RAB14, EIF3A, RPS14, RHOC, CTH, CUL1, CDC42BPB, EIF3B, NME1-NME2, RAB5A, PSMB1, SLC12A7, IPO7, AP2A2, RAB13, DRG2, SBDS, LAP3, PIN4, BANF1, AMOT, TUBB, PLIN3, PDAP1, PSME1, GPI, SLC5A6, IDE, JPT2, MIF, RANBP1, XPNPEP1, RPL17-C18orf32, MRI1, CDC42SE1, AKT2, TRAPPC3, VTA1, SGTA, ATP2B1, EIF4G1, NRAS, STX3, SCAMP4, CCT2, NGFR, CDK5, HEBP2, SHISA2, PKP2, SH3GL1, ARPC5, ARCN1, CPD, ADD1, STX12, VCL, MAT2A, TBCA, GPRIN1, RAP2C, HSPA8, RPS18, DTYMK, USP9X, UBE2K, PPP2CA, NME1, NUTF2, PABPC1, SERPINB6, SDCBP, PRKCA, MELTF, PAK2, VPS35, CRKL, PSMA4, VPS37B, CLDND1, TNPO1, SLC31A1, CHMP5, MDH1, CYFIP2, GLIPR2, PFDN5, LLGL1, EIF4E, ANXA5, NHSL3, SLC3A2, SORD, FMNL3, JPT1, RPS9, CHMP3, HSPA4, CAP2, IPO5, GRK6, CAD, MYO1B, XPO7, CLNS1A, ERC1, AGL, PLCG1, PFN1, KLRG2, DDAH2, OXSR1, DNAJA1, GNB2, RAB1A, KARS1, YWHAB, CIAPIN1, MARCKSL1, MAP1LC3B2, SEPTIN11, MAN1A1, TAGLN2, APOE, JAM3, GLUL, TOM1L1, TYK2, ILK, EMB, TM9SF2, ARPC1A, ZDHHC5, CKB, IQGAP3, DPP3, ATP2B4, SLC44A1, NRDC, SHTN1, EXOC4, CALM2, ATIC, ESD, CLINT1, TSG101, UNC45A, STXBP3, CD59, DYNC1H1, CD151, COPB1, SNAP23, PSMB6, TXN, AKR7A2, GAPVD1, ANXA3, CAPNS1, ADAM10, RPS20, DNPH1, ABI2, CRABP2, PM20D2, PLEKHA7, ELP3, CA2, ARPC4-TTLL3, SLC20A1, GCLC, PSMA3, VBP1, PSMD11, YWHAQ, ALDOA, PDPK1, ABCC4, PGM1, CDV3, YWHAH, CCT3, ITGA7, BOLA2, PSMD3, LIMS1, DNAJA2, KRT1, PRMT5, CD46, TTC7B, TKT, TPBG, ITGB5, RAB10, PSMD14, AIDA, MCTS1, PHACTR4, ANXA4, RHEB, TBCD, GNAZ, AGRN, CAST, RAB22A, ITGA2, SLC39A14, TBCE, GSK3A, IPO9, AHCYL1, SCARB1, PDCD5, CKAP5, TGFBR1, CRK, PPP1CC, RAB1B, PRMT1, PSMD6, IFITM1, MICALL1, TSPAN15, SLC22A23, SLC29A1, RTCB, PFDN1, EPB41, VCP, GNA13, CHMP4B, ACLY, STEAP3, RAB23, RPS3, ADISSP, MAPK1, ACE, MSN, EHD1, VPS4B, ARF5, GPC6, PLXNB2, GNAI3, GPC4, GOLGA7, ABCC1, PFKM, GJA1, PTPN23, DCTPP1, PRPS1, EIF2B1, STUB1, DIAPH1, HAGH, ABCB1, CSPG5, NPEPPS, DDB1, ARF6, SCRN1, RHOA, TPM4, SLC5A3, RALB, OCLN, CAPZA2, UNC5B, ENO1, PLCB3, CC2D1B, DSTN, RAB12, CORO7-PAM16, ADSL, HSPH1, CNNM3, TFG, NPTN, RHOG, EEF1G, PFDN6, EIF4H, HGS, PRKAA2, SLC6A8, AKAP12, TAOK1, EIF5, PITPNB, MTPN, CDC50A, TRIP13, UPF1, PSMC3, GPX4, PIP4K2A, AKR1B1, SLC44A2, DNAJC5, H3-7, PLXNB1, NACA, DYNC1LI1, S100A10, GNG5, H4C11, CEP55, RPS6KA3, RBBP7, THOP1, GNG7, MYH9, SLC19A1, RANGAP1, MAPRE1, SMS, SLC7A2, SLC26A2, ACTA2, CADM1, LRRC8A, PRDX1, NCKAP1, RALA, PDLIM1, GNAI2, PAIP1, TMEM51, STX7, SLC1A5, IGF2R, CLTC, XPO1, PTP4A2, EDIL3, ATXN10, AARS1, PSME4, PHGDH, PIP5K1A, GABARAPL2, RAN, CCT8, CTPS1, KRAS, TUBA1C, CTNNB1, AK1, CUL3, HEBP1, SVIP, GNAQ, NOTCH2, MOXD1, NEK9, ULBP1, STAM2, MMP15, RRAS, HRAS, DBI, PRKAA1, PCBD1, GNAI1, UBE2N, UBE2M, OLA1, DDAH1, AKT3, RPS4X, PACSIN2, LSR, EPB41L2, CYRIB, BAIAP2L1, BTN2A1, APEH, TTLL12, MEAK7, RARS1, TALDO1, FABP5, ELP1, RAB5B, WARS1, NHERF2, SRC, MTR, TIPRL, CFL2, FLOT1, EPRS1, RAB7A, LRRC40, EPHA2, EIF1, BRK1, CTNND1, SCRIB, MAP2K1, CD9, RABGGTA, PHPT1, NIBAN2, GNG12, PFAS, SLC38A2, PFDN2, CCNYL1, PALD1, CKMT1A, CSE1L, PYGL, AP2A1, IGSF8, GLO1, EPB41L3, APRT, FKBP1A, TPP2, CXCR4, SNX6, GDI1, GRB2, PKM, CSNK2A1, MDK, GAP43, EXOC7, TWF2, NDRG2, CAPN5, CD276, AP2B1, ACSL4, KRT2, LDHA, GFPT1, MVB12B, CHMP4A, PTK7, PAICS, FKBP3, UMPS, VPS36, TRIP6, PEBP1, CASKIN2, IRS4, LANCL1, LRRC8C, FASN, CFL1, PPIH

Column: JEV2-13-e70012-s002.xlsx-B_Single-pass_type_I_membrane-Gene
Genes (57): TPBG, ADAM10, CSPG5, IGF1R, IGSF8, MPZL1, EMB, FAM171A2, BTN2A1, ITGB1, NCSTN, PLXNB1, DAG1, CXADR, CD46, EPHB2, TGFBR1, PTPRK, ITGA1, PLXNB2, PLXNA1, ITGAV, BSG, PTK7, CPD, UNC5B, CADM1, DSG2, ITGA5, SDK2, CD44, NRP2, EFNB1, MMP15, JAM3, ITGA7, NOTCH2, ADAM9, ITGB5, MOXD1, CSPG4, SHISA2, PTPRG, CD55, ITGA6, PTGFRN, INSR, TNFRSF10B, PTPRF, CD276, ACE, IGSF3, NPTN, EPHA2, ITGA2, NGFR, CDH2

Column: JEV2-13-e70012-s002.xlsx-C_EV-concerned_protein-Gene
Genes (69): PTPRK, ITGAV, PTPRG, INSR, CD55, CDH2, PLXNB2, ADAM9, IGSF8, ITGA7, MPZL1, TSG101, PTGFRN, MFGE8, SHISA2, ITGB5, CXADR, DSG2, BSG, IGF1R, CSPG4, EFNB1, CD63, SDK2, CD46, FAM171A2, LGALS3BP, ITGA6, UNC5B, EMB, SLC3A2, ITGB1, ITGA2, PLXNB1, ITGA1, SDCBP, H4C11, PTPRF, GAPDH, ACE, EPHB2, BTN2A1, NGFR, ACTB, ADAM10, CANX, MOXD1, ITGA5, CSPG5, CD44, NCSTN, CD9, IGSF3, MMP15, TPBG, PLXNA1, DAG1, CPD, TGFBR1, JAM3, CD81, CD276, NPTN, NOTCH2, TNFRSF10B, PTK7, NRP2, CADM1, EPHA2

Column: JEV2-13-e70012-s002.xlsx-D_Fig1c-Gene
Genes (18): TSG101, GAPDH, IGSF8, LGALS3BP, CD9, ADAM10, SDCBP, H4C11, ACTB, SLC3A2, CD63, BSG, CD81, PTGFRN, MFGE8, CANX, PLXNB2, PLXNA1
